Paper: PMC7592366
Gene lists read by software from the paper's tables and supplementary files (Rummagene). Names were converted to human gene symbols, whatever the organism studied; row order is not kept.

Column: 40478_2020_1038_MOESM1_ESM.docx-1-Unnamed_1; 40478_2020_1038_MOESM1_ESM.docx-2-Unnamed_1
Caption: From the CCRLP dataset, a total of **1**  Additional file 1: Supplementary note: The Glioma International Case Control Study membership. Supplementary Table 1. Demographic and clinical data for pediatric ependymoma cases (ages 0-19) from the California Cancer Record Linkage Project (CCRLP). Supplementary Table 2. Single SNP associations between LTL-associated variants and ependymoma risk in the CCRLP case-control dataset, stratified by age at diagnosis. Supplementary Table 3. Single SNP associations between LTL-associated variants and ependymoma risk in the Toronto and GICC case-control datasets. Supplementary Table 4. Association between polygenic score for longer leukocyte telomere length and risk of ependymoma in the California Cancer Records Linkage Project (CCRLP)a, stratified by tumor site (spinal vs. intracranial) and age (<12, ≥12). Associations are adjusted for sex and first 10 principal components
Genes (7): NAF1, TERT, RTEL1, CTC1, ACYP2, STN1, ZNF208
